Paper: PMC10166136
Source: Rummagene, which extracts columns of genes from supplementary tables. Genes are given as human symbols even where the study used another organism, and not in the table's order.

Column: fgene-14-1121063.nxml--Gene_name
Caption: list the top 10 mRNAs with the greatest change in folding in Table 1 -**Table 2**  Top Ten Downregulated m5C Methylation PeaksAL627171.1C6orf223FOXO6TSEN54CBFA2T2AK126380SHISA5ALPIASCL5NGEF
Genes (7): ALPI, ASCL5, CBFA2T2, FOXO6, NGEF, SHISA5, TSEN54
